Paper: PMC6220239
Gene lists read by software from the paper's tables and supplementary files (Rummagene). Names were converted to human gene symbols, whatever the organism studied; row order is not kept.

Column: 41539_2018_20_MOESM2_ESM.xlsx-S2-Gene; 41539_2018_20_MOESM2_ESM.xlsx-S5-Gene; 41539_2018_20_MOESM2_ESM.xlsx-S6-Gene
Caption: (Bayesian estimates of bias and inflation from all analyses are provided in Supplemental Table **1**)  Supplemental Tables 1-9(XLSX 95 kb)
Genes (23): AFG2A, AHRR, ANPEP, ATP9A, CDKN1A, CNTNAP2, GFI1, GNG12, GPR15, LRP5, MINK1, MYO1G, PCDH9, POLK, PPP1R15A, PRDM10, RARA, SEMA7A, SMIM3, SOCS3, TLCD5, ZMIZ1, ZNRF2

Column: 41539_2018_20_MOESM2_ESM.xlsx-S2-nearest_gene; 41539_2018_20_MOESM2_ESM.xlsx-S5-nearest_gene; 41539_2018_20_MOESM2_ESM.xlsx-S6-nearest_gene
Caption: (Bayesian estimates of bias and inflation from all analyses are provided in Supplemental Table **1**)  Supplemental Tables 1-9(XLSX 95 kb)
Genes (31): AFG2A, AHRR, ALPG, ANPEP, ATP9A, CDKN1A, CNTNAP2, EDIL3, GFI1, GPR15, HLA-DRB5, IRF2BPL, LRP5, MINK1, MYO1G, PCDH9, POLK, PPP1R15A, PRDM10, RARA, RUNX3, SEMA7A, SMIM3, SOCS3, TBC1D19, TLCD5, TTLL10, YWHAQ, ZEB2, ZMIZ1, ZNRF2

Column: 41539_2018_20_MOESM2_ESM.xlsx-S7-Unnamed_3
Caption: (Bayesian estimates of bias and inflation from all analyses are provided in Supplemental Table **1**)  Supplemental Tables 1-9(XLSX 95 kb)
Genes (11): AHRR, ANPEP, ATP9A, CDKN1A, GPR15, LRP5, MYO1G, PPP1R15A, PRDM10, RARA, SOCS3

Column: 41539_2018_20_MOESM2_ESM.xlsx-S7-Unnamed_4
Caption: (Bayesian estimates of bias and inflation from all analyses are provided in Supplemental Table **1**)  Supplemental Tables 1-9(XLSX 95 kb)
Genes (14): AHRR, ANPEP, ATP9A, CDKN1A, GPR15, HLA-DRB5, LRP5, MYO1G, PPP1R15A, PRDM10, RARA, SOCS3, YWHAQ, ZEB2

Column: 41539_2018_20_MOESM2_ESM.xlsx-S7-Transcript_information; 41539_2018_20_MOESM2_ESM.xlsx-S7-Unnamed_6
Caption: (Bayesian estimates of bias and inflation from all analyses are provided in Supplemental Table **1**)  Supplemental Tables 1-9(XLSX 95 kb)
Genes (20): AHRR, ANPEP, ATP9A, C11orf24, CLDND1, CPOX, DNAH17, EXOC3, FLOT1, GPR15, MESP2, MYO1G, NRM, PPP1R15A, QTMAN, RAB44, RARA, SOCS3, TMEM45B, TOMM7

Column: 41539_2018_20_MOESM2_ESM.xlsx-S8-Nearest_gene
Caption: (Bayesian estimates of bias and inflation from all analyses are provided in Supplemental Table **1**)  Supplemental Tables 1-9(XLSX 95 kb)
Genes (10): AHRR, ANPEP, GPR15, HLA-DRB5, IRF2BPL, PCDH9, POLK, PPP1R15A, RUNX3, YWHAQ
